Source: Rummagene, which extracts columns of genes from supplementary tables. Genes are given as human symbols even where the study used another organism, and not in the table's order.

Genes (13): TP53 AKT2 CDKN1A AKT1 NOTCH4 NOTCH3 DLL4 HEY1 CDH5 NOTCH2 AKT3 JAG1 JAG2
Column: NIHMS1980909-supplement-1.pdf-13-Target_gene

Paper: PMC11056028
